Paper: PMC7551545
Source: Rummagene, which extracts columns of genes from supplementary tables. Genes are given as human symbols even where the study used another organism, and not in the table's order.

Column: antibodies-09-00034.nxml--Antigen
Caption: checkpoint inhibitors. A comprehensive list of FDA approved mAb-based cancer therapies is provided in **Table 1**  FDA-approved monoclonal antibodies for cancerPD-L1VEGFPD-1EGFRCD38GD2SLAMF7CTLA-4CCR4CD20PDGFRαHER2VEGFR2CD33CD30CD22CD79BNectin-4TROP2CD19, CD3
Genes (14): CCR4, CD22, CD274, CD33, CD38, CD79B, CTLA4, EGFR, ERBB2, KDR, SLAMF7, TACSTD2, TNFRSF8, VEGFA
